Paper: PMC3677861
Source: Rummagene, which extracts columns of genes from supplementary tables. Genes are given as human symbols even where the study used another organism, and not in the table's order.

Column: NIHMS474975-supplement-1.docx-10-Unnamed_1
Caption: genotypes across all SNPs (N=150, see Statistical Methods); 1616 cases were included in analyses (**Supplementary Tables 1–3**)
Genes (18): FAM13A, MUC5B, MYNN, MUC2, TOLLIP, DSP, NSF, DPP9, IVD, TERT, WNT3, LRRC34, DISP2, ATP11A, MAPT, STN1, SPPL2C, KANSL1
